Source: Rummagene, which extracts columns of genes from supplementary tables. Genes are given as human symbols even where the study used another organism, and not in the table's order.

Genes (9): AZIN1, CCDC15, CCN1, DHFR, GABRA3, GLI1, MYC, PTK2, RHOQ
Column: v1.xml-TABLE_1-Target

Paper: PMC8651834
